Gene lists read by software from the paper's tables and supplementary files (Rummagene). Names were converted to human gene symbols, whatever the organism studied; row order is not kept.

Genes (5): DEFB103A, PI3, SLPI, SPINK5, SPRR1B
Column: v1.xml-Table_7-cSCC_Gene

Genes (10): CALML5, COL1A1, COL1A2, CSTA, CXCL14, KRT1, KRT10, KRTDAP, S100A7, SPRR1B
Column: v1.xml-Table_9-cSCC_HEG

Genes (10): CNFN, COL1A1, COL1A2, FLG, KRT1, KRT10, MMP1, S100A7, SPRR2A, SPRR2E
Column: v1.xml-Table_9-cSCC_HVG

Paper: PMC13803575
